Paper: PMC12198072
Source: Rummagene, which extracts columns of genes from supplementary tables. Genes are given as human symbols even where the study used another organism, and not in the table's order.

Column: 784_2025_Article_6443.nxml-Table_1-Groups
Genes (6): BAG6, C6orf47, CLIC1, GPANK1, MSH5, PRB3
